Source: Rummagene, which extracts columns of genes from supplementary tables. Genes are given as human symbols even where the study used another organism, and not in the table's order.

Genes (16): PANX2, GJA5, GJD2, GJA3, GJB6, GJA8, GJA9, GJC2, GJA4, GJA1, GJD4, PANX1, GJC1, GJB3, PANX3, GJB1
Column: pbio.3002636.s006.xlsx-Table_S2-Table_S2_Gap_junction_isoform_expressions_in_dorsal_skins_of_chick_embryos

Genes (14): GJB6, GJB5, GJA5, GJB2, GJA10, GJB3, GJD4, GJA1, GJB1, GJA8, GJA3, GJA9, GJD2, GJA4
Column: pbio.3002636.s007.xlsx-Table_S3-Table_S3_Qualitative_comparisons_of_gap_junction_isoform_expressions_as_shown_in_this_and_the_earlier_study

Paper: PMC11161087
